Paper: PMC3768015
Gene lists read by software from the paper's tables and supplementary files (Rummagene). Names were converted to human gene symbols, whatever the organism studied; row order is not kept.

Column: mgg30001-0174-SD2.xlsx-TWIN_B-1st_triplet
Caption: (from other regions of the genome), we directly compared variant-containing reads to the genome (**Data S1**)
Genes (21): AGA, AGT, ATM, CAT, CGA, DOCK11, FBN2, FLVCR2, GCA, GCG, GGCT, GGT1, GLS, ITGA2B, PCYT1A, QPCT, SERPINA1, TAT, TBX1, TSHZ1, UGT8

Column: mgg30001-0174.nxml--Gene
Caption: from the high-throughput sequencing, and the low-level variant was seen in 9/33 (27.3%) (Table **5**)  Comparison of SNP detection using the HiSeq and the primer extension techniquesMinor alleleMT-TL1MT-ND1MT-TMMT-ND2MT-CO1MT-CO2MT-CO3MT-ND4MT-TS2MT-ND5MT-CYB
Genes (8): MT-CO1, MT-CO2, MT-CO3, MT-CYB, MT-ND1, MT-ND2, MT-ND4, MT-ND5
